Gene lists read by software from the paper's tables and supplementary files (Rummagene). Names were converted to human gene symbols, whatever the organism studied; row order is not kept.

Genes (33): ACTG1, AMOTL2, ARAP1, BDH1, CCNI2, CFLAR, DNAJC22, DRAXIN, ETV7, FABP5, FOXP1, GSX2, HHAT, JAG1, MKI67, MTARC2, NFKBIZ, NODAL, NR4A1, PDE2A, PDPN, RAB3D, RAPGEFL1, RARG, RBP1, RHBDF2, RHOU, SGMS2, SPACA6, TLE4, UNC5A, VPS37B, ZNF462
Column: 13046_2025_3455_MOESM3_ESM.xlsx-Table_S2-Unnamed_6

Genes (34): ACTG1, AMOTL2, ARAP1, BDH1, CCNI2, CFLAR, DNAJC22, DRAXIN, ETV7, FABP5, FOXP1, GSX2, HHAT, JAG1, MEF2B, MKI67, MTARC2, NFKBIZ, NODAL, NR4A1, PDE2A, PDPN, RAB3D, RAPGEFL1, RARG, RBP1, RHBDF2, RHOU, SGMS2, SPACA6, TLE4, UNC5A, VPS37B, ZNF462
Column: 13046_2025_3455_MOESM3_ESM.xlsx-Table_S2-Unnamed_7

Paper: PMC12502398
